Gene lists read by software from the paper's tables and supplementary files (Rummagene). Names were converted to human gene symbols, whatever the organism studied; row order is not kept.

Genes (82): CSNK2A2, MECP2, MX1, SRP68, TCP1, RBM15, EFTUD2, TMPO, ZFR, NES, DYNC1H1, SF3B2, EXOSC10, SPTBN1, NUP133, RBBP7, PDS5A, SAMD9, DDX46, SMCHD1, NCOA5, TEX10, TRIM25, ITPR3, EIF3C, PPAN, CHD4, AQR, NUP107, EIF3D, TMTC3, CCT2, RANBP2, SPTAN1, EIF4G1, CSTF3, STAT1, FTSJ3, AP2A2, DDX27, SQOR, MYO1B, HCFC1, PSMD2, RBM28, STAG2, PRPF4, THOC2, IQGAP1, INTS3, KARS1, RAVER1, CCT3, NCBP1, NUP98, IFIT1, FLNB, KDM1A, RPRD1B, BAZ1B, SRRT, RAD21, ZNF185, HK2, FLNA, SMARCA4, SMC1A, NXF1, IMMT, PNPLA6, SEC24C, AHCTF1, LMNB1, DDX42, AIFM1, DGAT1, TOP2B, CTNNBL1, XPO1, MTA2, AHNAK, TOP2A
Column: LSA-2023-01950_TableS4.xlsx-Common_for_3_replicates-Unnamed_1

Genes (387): NOP2, DIMT1, GTPBP4, FLNA, TUBB, PRPF19, SRPRA, SMARCA5, RPL5, FBL, PTBP3, LMNA, SLC25A4, RCC1, DDX21, DDX46, DGAT1, SUPT16H, PLEC, RPL14, IMMT, PRPF4, EIF3L, SF3B2, NDUFB4, SEC24C, NUP107, EIF3B, HNRNPUL2, NOP58, SMARCA1, VDAC3, STAT1, RPRD1B, RPL30, CKAP4, S100A10, SRRT, AHCTF1, KDM1A, IFI16, ATP1A1, HNRNPD, RPL18A, INTS3, SLC25A11, RAB10, RPL8, XRN2, POLDIP3, STOML2, RBM25, ZFR, RRBP1, KARS1, NCOA5, ABCD1, NUP98, HNRNPH3, BRIX1, RPS15, PTBP1, ATAD3B, HNRNPA2B1, CORO1C, EIF4A3, DEK, HNRNPA3, SEC61A1, LMNB2, CSNK2A2, NONO, NCBP1, PDS5A, PSMC5, PSPC1, EIF2S2, SMC3, SNRPA1, TOMM22, DDX17, RPS19, HSPB1, HSPA8, DDX1, HADHB, RPS12, PCBP1, SRSF4, LMNB1, PPAN, PABPC1, NUMA1, HNRNPDL, MTA1, PNPLA6, HSPA5, RPS3A, AHNAK, EIF4G1, RBM15, NAT10, TUBB4B, FXR1, NDUFA6, TECR, ATAD3A, ACOT9, NDUFB10, DDX39B, SQOR, EIF3A, DYNC1H1, EIF2AK2, SSR4, HNRNPC, MECP2, DDX27, MAP4, SNRNP200, PLOD1, OAS3, RPS27, SAP18, VDAC1, CYB5R3, EMD, HELZ2, NUCLEOLIN, SAFB, NHP2, HACD3, ADAR, VRK1, NOP56, GNAI2, TMTC3, DHX9, RPLP0, CTNNBL1, MBOAT7, EIF2S1, PWP2, PKP1, TARDBP, RAVER1, CWC22, RPL3, FARSB, DDX39A, DHX15, NUP160, CCT6A, HNRNPH2, CLTC, HK1, NDUFS3, HSPA1A, BAZ2A, SMARCA4, NUP93, CCDC47, GLYR1, HCFC1, SPTBN1, PRMT1, SAMM50, NXF1, PRPF8, HDAC2, EIF3I, PHB1, RAE1, EIF3C, TBL2, SF3B1, PSMC2, SAMD9, RALY, CSNK2B, ILF3, USP39, TEX10, RARS1, SLC25A3, RPL36, RPL17, RPLP2, RPL7A, PCBP2, FTSJ3, GNAS, RANGAP1, RBMXL1, DDOST, HNRNPF, HNRNPU, SRPRB, NDUFA9, SAMHD1, AP2A1, PTDSS1, GNL3, CUL4B, HP1BP3, SPTAN1, PSMD2, RANBP2, HNRNPR, NDUFA10, PRDX6, AGK, PPP1CA, UQCRC1, MTCH2, CCT2, DDX18, SPATS2L, ENO1, RAN, FUBP3, CCT3, COLGALT1, THOC2, NDUFS8, XRCC6, CSNK2A1, SGPL1, EIF3D, RPS3, SLC25A6, ZNF185, NES, STAU1, IQGAP1, EXOSC10, RPL18, SON, MX2, SF3A3, NUP133, TCP1, DDX50, RBM28, DKC1, AP2B1, MTA2, HNRNPH1, RPN2, PRKDC, NDUFA5, PGAM5, SMC1A, AQR, RPS10, SQSTM1, RPL21, PSIP1, SNRNP40, NDUFS2, TOP2A, MACROH2A2, ATP5F1B, MTREX, CDC5L, RPS9, API5, SAFB2, RBMX, PSMD13, NUP85, CMAS, ZC3HAV1, RPL4, EIF4A1, CBX3, NDUFS1, TRA2A, FLNB, PRPF31, IFIT1, U2SURP, SND1, SRSF9, EEF1G, RBM14, RPS15A, RPS16, HSPD1, SLC16A1, DDX5, RPL9, CCAR1, STT3B, OAS2, PPIB, EMC1, XPO1, EIF3E, DDX6, SRRM2, PGK1, STAG2, ITPR3, PSMC6, CSTF3, DNAJC11, TRIM25, NDUFA13, DDX42, PDS5B, SRP68, AGRN, ILF2, UQCRC2, TBL3, RPN1, PSMD3, MATR3, DHX30, EPRS1, TMCO1, RSL1D1, RTRAF, APOBEC3C, XRCC5, EPHA2, HNRNPM, RBBP7, STT3A, TMPO, NDUFV1, RTCB, RAD21, TOP2B, HK2, LDHA, SMCHD1, CHD4, MYO1B, RPL32, HADHA, OASL, MT-CO2, BAZ1B, SLC25A13, RPL13A, EFTUD2, HNRNPL, CYC1, PARP1, HDAC1, MYOF, BAZ1A, SNU13, PSMC1, RPL10A, AP2S1, ISG15, UBTF, MX1, PSMD7, SART3, NOLC1, AP2A2, NUP155, PSMC3, SRP72, PARP9, RPL7, RPL15, RRP12, PRPF6, NUP205, AP2M1, EIF3F, ACIN1, MYBBP1A, PKM, RPL10, AIFM1, KHDRBS1, PHB2, SSRP1, RPL6, DDX3X, RUVBL1
Column: LSA-2023-01950_TableS4.xlsx-IP_MS-Unnamed_1

Genes (112): DNTTIP1, TMEM214, P4HB, PDE2A, COQ9, PTGES2, PRKCSH, GPRC5C, RETREG2, SEC61A1, TRIM47, RANGAP1, FHL2, MYO15B, CENPT, AXL, ZNF185, VAC14, KRT18, FASTKD4, SERPINB1, MED24, CLTB, SGSH, SLC75A1, ACD, DDX56, CDKN1A, BCAR3, HSF1, FARSA, USP2, GOT2, DLGAP4, PLEKHA6, SLC25A23, NOP16, S100A16, B3GNT3, GALE, AUP1, QSOX1, WFS1, SEMA3B, SNAI1, PPL, CCDC88B, EXOC3, HPCAL1, PCYT2, LOXL1, TIMM44, KRT81, POR, ITGB5, UBA1, ADAM15, PTDSS2, CTSD, SAMD10, PC, ENTPD6, PYGB, ITGB4, NGEF, PLP2, CYC1, SLC12A4, INF2, SHISAL1, PREB, TSPAN15, ENO2, CCDC86, CD9, PRMT7, FLNA, CPNE7, FLOT2, PSEN2, PLA2G15, FA2H, SLC27A4, CAMKK1, SFXN3, NCLN, CARS1, MAP3K14, ARHGEF4, CLCN7, MVK, DGKA, SLC48A1, ALAS1, EEPD1, HR, PRR15, PPP2R2C, TMEM205, RNPEPL1, SLC6A9, UFD1, TFF1, MAP2K3, CSRP1, GPR153, SLC1A4, EEF2K, CYB561, THBD, PUS1, TNS4
Column: LSA-2023-01950_TableS5.xlsx-Genes_repressed_in_Primary_PCa-BAZ2A-TAM_repressed_in_BAZ2A_High_primary_PCa

Genes (101): PRMT7, NGEF, POR, PUS1, CENPT, SLC1A4, UFD1, PLP2, WFS1, P4HB, PDE2A, CTSD, MED24, VAC14, ITGB5, EEPD1, SFXN3, PRKCSH, ACD, PPP2R2C, COQ9, DLGAP4, KRT81, DGKA, SLC12A4, PPL, INF2, SLC25A23, MYO15B, GOT2, UBA1, PREB, FHL2, CSRP1, ADAM15, PCYT2, CLCN7, TIMM44, ZNF185, ENO2, SERPINB1, PTDSS2, CYB561, FARSA, FLNA, GALE, EEF2K, SLC75A1, SHISAL1, PLEKHA6, TMEM214, USP2, CD9, CCDC86, PSEN2, TMEM205, S100A16, PYGB, AXL, SAMD10, MVK, ENTPD6, TFF1, KRT18, MAP2K3, CDKN1A, EXOC3, SLC48A1, RETREG2, NOP16, THBD, BCAR3, ITGB4, CARS1, FLOT2, NCLN, CLTB, PLA2G15, ALAS1, B3GNT3, HPCAL1, PTGES2, AUP1, LOXL1, GPR153, SGSH, SLC27A4, QSOX1, TRIM47, GPRC5C, TNS4, DDX56, MAP3K14, FA2H, HR, PC, RNPEPL1, SEMA3B, SNAI1, SEC61A1, ARHGEF4
Column: LSA-2023-01950_TableS5.xlsx-Genes_repressed_in_Primary_PCa-BAZ2A-TAM_repressed_in_BAZ2A_TOP2A_High_primary_PCa

Genes (83): MAP2K3, GPR153, SNAI1, HR, KRT18, SLC12A4, SHISAL1, DGKA, MYO15B, TIMM44, KRT81, PPP2R2C, SEMA3B, BCAR3, CLTB, CAMKK1, S100A16, GALE, SERPINB1, POR, CCDC86, HPCAL1, COQ9, ADAM15, PDE2A, NOP16, ENO2, P4HB, LOXL1, CYB561, TMEM214, WFS1, CSRP1, PREB, EXOC3, PCYT2, ENTPD6, SLC48A1, ALAS1, CARS1, SLC1A4, AUP1, USP2, PRR15, THBD, CDKN1A, MAP3K14, CCDC88B, PC, PTDSS2, SLC6A9, RETREG2, FHL2, NCLN, GOT2, ZNF185, RNPEPL1, QSOX1, SEC61A1, AXL, CD9, MVK, PLP2, PRKCSH, PTGES2, PLEKHA6, SFXN3, NGEF, INF2, EEF2K, PPL, ITGB4, FLNA, CLCN7, PLA2G15, TRIM47, TSPAN15, SLC75A1, TMEM205, ITGB5, SLC25A23, GPRC5C, CTSD
Column: LSA-2023-01950_TableS5.xlsx-Genes_repressed_in_Primary_PCa-BAZ2A-TAM_repressed_in_BAZ2A_KDM1A_High_primary_PCa

Genes (78): CLTB, TIMM44, NGEF, CD9, SERPINB1, MYO15B, PRKCSH, FLNA, ZNF185, TMEM205, ADAM15, QSOX1, ENTPD6, MAP3K14, SNAI1, PDE2A, CYB561, S100A16, CDKN1A, TRIM47, SLC1A4, P4HB, POR, RNPEPL1, MAP2K3, TMEM214, SLC12A4, LOXL1, CARS1, SFXN3, SLC75A1, ITGB4, HR, BCAR3, PREB, PC, EEF2K, PPL, SEMA3B, COQ9, DGKA, GALE, THBD, CCDC86, NCLN, USP2, ENO2, PLA2G15, GPR153, GPRC5C, PTDSS2, ITGB5, SLC48A1, HPCAL1, GOT2, CSRP1, ALAS1, SLC25A23, KRT81, MVK, FHL2, PPP2R2C, PLP2, AXL, CTSD, CLCN7, KRT18, NOP16, WFS1, PCYT2, PLEKHA6, PTGES2, AUP1, SHISAL1, SEC61A1, INF2, EXOC3, RETREG2
Column: LSA-2023-01950_TableS5.xlsx-Genes_repressed_in_Primary_PCa-BAZ2A-TAM_repressed_in_BAZ2A_KDM1A__and_BAZ2A_TOP2A_High_primary_PCa

Paper: PMC10130768
